Paper: PMC10667306
Source: Rummagene, which extracts columns of genes from supplementary tables. Genes are given as human symbols even where the study used another organism, and not in the table's order.

Column: main.nxml--Items
Caption: no entry was deleted, and the factor load matrix after rotation is shown in **Table 2**  Factor loading values for each item of the scale (n = 152)A5A7A4A8A9A3A2A1A6B2B1B3B4B6B7B5C9C1C5C6C3C8C4C2C7D7D3D1D5D2D6D4F1F5F2F3F6F8F4F7F9Variance contribution rate (%)Cumulative variance contribution rate (%)
Genes (22): ACKR2 ATP5PF C2 C3 C4A C5 C6 C7 C9 CD80 DIO2 DIO3 F2 F3 F5 F7 F8 F9 MAB21L3 PLEKHM1 SEMA4D TWF1
